Paper: PMC12286382 (part 1 of 2)
Source: Rummagene, which extracts columns of genes from supplementary tables. Genes are given as human symbols even where the study used another organism, and not in the table's order.

Column: ppat.1013157.s003.pdf-0-Unnamed_0
Genes (21): ZBTB11, EXT2, HLA-DOB, SCNN1D, ANO5, MALL, TMPRSS2, TSPAN15, ADAM19, NRP2, RNF112, ACE2, HLA-DRA, NETO1, STX1B, SMPD2, IL10RB, CYSLTR2, OLFML3, CNTN6, LGMN

Column: ppat.1013157.s003.pdf-1-LRRC8D
Genes (18): ICMT, KCNA6, SLC26A9, KCND1, ADAM9, TMEM151A, LSR, GPR108, STOM, STX18, ISLR, SLC6A4, RDH10, CD7, ADAM2, ACE, IL7R, EPHA4

Column: ppat.1013157.s007.csv--ACE2_LGMN
Genes (2441): C22orf39, TRIP13, JPH1, UBL4A, CEMIP2, SACK1D, ITGB3BP, KLF16, GPALPP1, GNG4, MTSS2, MRPS2, CENPU, IDE, UNC119B, THAP11, HAGH, CKS2, TSC22D3, CCNG2, PRPF19, MGA, HEATR1, EDC4, PABPC4, BARX1, SCNN1D, LRWD1, ZSCAN5A, CCNG1, FBXO4, ADCY9, PPHLN1, PPP2R1A, ING4, ASPNAT, SUPT5H, CTSC, IARS1, EEF2, DELE1, ZNRF3, SIGMAR1, PNRC1, ADORA2B, FAM117A, RPL6, USP39, LGMN, SHQ1, NUP188, XRCC5, C2orf81, DBF4, IREB2, SNTA1, C4orf33, CFAP418, LARP6, MAP2K4, HOXD10, HECTD1, DGCR6, EPHB4, SLC2A1, ESD, RPP38, TP53RK, PPP2R1B, NUFIP1, VKORC1L1, APBB3, MAP2K5, TRIM28, RBL2, CBR1, XPOT, PI4KB, NUDC, RNF126, TOP1, HPS6, CHCHD10, HK2, WDR3, ZC3H6, EXD3, VPS33B, BBS4, TSEN15, VPS37B, PKM, PATZ1, RUSF1, DDX49, H1-10, PA2G4, CIPC, RAB7A, KIAA0930, NDUFB9, C11orf24, ZNF207, GPRIN1, PFKL, ICE2, TTK, TMEM115, RAP2B, HELZ2, PPP1CA, PCK2, NPM1, ADAT3, RTL6, PTPN13, XPO5, SLC7A5, EPAS1, TUBA1B, IDH2, DDX31, PSKH1, OXR1, MED27, PPM1K, EAF1, TRIM8, UNKL, SLC39A6, GOLT1B, UTP23, RFC1, PABPC1L, AHNAK, FGFR3, TAGLN2, PLPP6, FBRSL1, UBAP2, CCND3, TMEM101, COPB2, ELOA, ZDHHC5, BAMBI, RHOT1, SEH1L, RRP1B, WDR6, AP1AR, PDCD11, SLC25A29, NGEF, OAT, TACC1, UQCRB, C15orf40, SLC12A2, RPL13A, KRI1, ZNF584, SLC25A32, COL13A1, PSMD2, NPTX1, APEH, STRAP, GOSR2, CORO1C, HIRIP3, PSMB6, PPP6R1, ATP11B, GTF2H3, AGAP3, JMJD6, UCHL1, SLC25A22, TFDP1, SNRNP25, USH1C, IPO13, CLCN6, LARS1, POMGNT2, TRMT6, EML2, POLR1C, TRIOBP, MRPL43, CRTC2, SLC20A1, ACAD10, METTL23, MRPL3, DOLPP1, CDT1, HARS1, SMIM14, OXLD1, GPN3, SUPT6H, SMIM19, POLR1B, SINHCAF, FNDC10, PTPRA, LDHB, HRK, SZRD1, RPRM, SHC2, YWHAH, MAPK8IP1, PTPN18, SCAPER, RPUSD4, CTNS, TSPYL1, DIAPH1, SLC7A6, TPM3, BCCIP, ZDHHC16, TRMT61A, RPL7, AK7, PPP1R9B, DDX23, PPP2CA, ZDHHC4, POMT2, ACTR8, SCUBE1, DUT, MLEC, CACNG6, CHORDC1, CCDC47, ELOF1, TAOK2, PDXDC1, NECTIN2, SRRM1, CCT7, TOR3A, ZFP36L2, IMP4, HHAT, TTC21B, MORN4, GIT1, WDR81, POLR2F, HAUS5, CLPTM1L, KHSRP, APLP2, ZNF703, TNPO2, RNPS1, HDHD3, SEZ6L2, ATXN3, LDHA, RPL4, TMEM51, SLC35B1, ZBTB37, SNRNP200, EN2, UMPS, SRXN1, PCED1A, BBC3, FGFRL1, RHOG, GGACT, CAMKV, KRT18, SMG5, TNFRSF13C, SLC1A3, NAA40, NAA50, TRAPPC11, PSMC4, FLAD1, PARK7, CAPZB, HNRNPF, NOC4L, FBXO8, ZNF503, XPO4, AK1, MAP6D1, DHTKD1, RAB11FIP5, ATF5, PRMT1, PINX1, TUBB2A, PUS7, NALF2, SF3B6, TMEM70, SRSF7, GSPT1, HDLBP, FAM174C, WDR74, HSPA4, LETMD1, RSL24D1, TMEM68, GOLM1, PARP1, RREB1, SLC25A19, CBFB, CDK5, KEAP1, RNF168, CYB561, RNPEPL1, CRYL1, NSUN2, COX6C, PGGHG, MUTYH, NIT1, DDIT4, BTG1, IKZF5, LRRC40, PBK, THBS3, EPB41, MAZ, ALDH1B1, GORASP2, ROBO1, FARSA, IFT74, ATP1A1, KIF15, EPRS1, PARP11, RPS3A, ENOSF1, CDKN1A, IFFO2, PCNX3, DOLK, DDX47, NECAP2, LSG1, RPL23, CALM2, ASNS, EIF3I, SLC39A1, RRP9, TMX2, PCYT1A, MCM2, CCDC85C, IPO4, DROSHA, USP10, UTP11, KLF9, DNMT3B, PHRF1, SF3A3, RAB28, DLG3, RPL18, CS, ITPRIPL1, PXYLP1, MAT2A, PCBP1, STXBP3, PPOX, RAB15, SLC23A2, HS6ST1, ZDBF2, HSPA9, TMEM80, ICOSLG, C6orf89, ADA, NUP214, PLEKHH1, CTNNB1, ACTN1, NUP98, TCAF1, NUFIP2, PAN2, ECE1, MYH10, EXO1, SMIM12, SDF4, WDCP, DZIP3, EBNA1BP2, RPL30, TMTC4, ENTPD5, TXLNA, CBS, CYP51A1, ABHD10, MAPKAPK3, SYNPO, CEP170B, RLIM, RANBP3, EIF2B3, TIPRL, NHERF1, ZIC5, ANAPC5, SUMF2, DCBLD2, NEDD4, NOL10, PIGG, CDR2L, MACROD1, DDX24, NCKAP1, PKD1, UTP20, LDLR, RPS15A, JPT2, EIF2B4, ZNF783, SLC43A1, LAMP1, CAMLG, DEGS1, AFDN, ATP2A2, RAB3A, DHFR2, CNOT4, PUM3, CEP57, GNA11, TXNRD3, PPP1R15A, SBF2, BAZ1A, PDE10A, PRKAR1B, TMEM201, QPRT, UBFD1, TMOD2, ODC1, PHF13, MKS1, ARPC5L, SERPINH1, ZKSCAN1, SNN, NUP62, RABGGTB, UBE2D2, TAF2, MANEAL, LANCL1, FADS2, HMOX2, DNAJB6, MAP2K3, NCLN, TTC33, UTP4, CUL3, PSMB10, SIAH2, MRPL20, GNL2, PHF7, MEGF8, PDGFC, CEBPG, GPX8, SCYL1, ATP5MC1, RRP15, PFAS, PFKFB3, DDX18, S1PR3, VAMP3, ID4, AUP1, DSN1, WNT11, JMJD4, NFRKB, TRMT1, SSBP3, SNX14, TMEM179B, CTH, PAK3, TEX10, BHLHE40, TPRG1L, PHYHD1, GCLM, NOTCH2, ISG20L2, COPRS, ELF1, PSMA4, PSMB2, YEATS4, HDAC7, SNX27, HAX1, RPL26, ATP6V0C, CTU1, HIC2, MAFK, HSPH1, PNISR, ATP6V0B, AAR2, PRKAA1, MAPK7, RAI1, PSPH, AKIRIN1, MLLT6, TIMCC, APMAP, FOXO3, MND1, EIF3B, PPARGC1B, GYS1, PSME3, MRPL36, DBNDD1, C21orf58, TACC3, COPS7B, ALDH2, NINL, HMGN2, PUS1, VPS18, PYCR1, MRTO4, VGLL4, EME1, RPL37, C6orf120, FBXW4, RIMS4, NCDN, TFG, C12orf76, JTB, ABHD15, ST13, HNRNPD, HMOX1, SFXN5, RPS24, SETD3, ATG9A, SEL1L3, ETF1, MAP3K3, C11orf68, CGA, LAP3, HSPA2, ITPKB, BAG3, DHX34, RCCD1, KPNA3, B4GALT5, PSMG1, CNPY1, PPP1R14B, RPRD1A, DCAF8, GOT2, TSC22D2, SMG8, ZFAND1, SP1, SAPCD2, PEF1, SRRT, PSMD3, COMMD5, USP31, MCM3, GTSE1, ZNG1A, EMC1, AHCTF1, SRSF2, PCMTD2, BRMS1, ATP7B, RAB5C, RPUSD1, ATP6V0D1, USP38, SRF, TMEM237, UBAP2L, RBM28, NOC2L, NT5DC2, MSRB1, GDI2, UBTF, KMT5A, ABHD14B, AARS1, CDC42SE1, TRAM1, PHB1, TMEM143, POLR1A, TRIB1, RPL3, TRIQK, CTPS1, MESD, BLTP3A, PRXL2B, VAMP2, CBARP, DYNLL1, SRM, PAXX, LMBRD1, TIMM10, CARMIL3, ZNRD2, ZFP62, POLL, SESN3, TPX2, HERPUD1, UQCC4, POLR3H, PDSS1, VPS36, LARS2, SEPTIN7, RB1CC1, CYB5D1, DBN1, CEP85, CLTC, EXOSC8, PROSER2, HDGF, ATXN7L3B, TNKS, PRKAR2A, SPAG9, NOL6, CIAPIN1, DHX30, SC5D, BLMH, HSPG2, SPCS2, ELOVL6, SON, ADD3, ZDHHC3, GPI, FBH1, ASAP1, TACO1, ULBP1, EIF5, WT1, ATP5F1A, SLC39A14, COL9A3, MEA1, LUC7L3, CTDP1, DDX17, UBAP1, BNIP3, GFM1, TDG, BLTP2, SLC7A1, SLC6A6, HNRNPL, GSS, PTP4A1, TTC19, UBA2, TKFC, TSR1, PLK1, MTHFD1L, NCEH1, ULK2, METTL25B, MAEA, EHD1, GFOD1, PTGFRN, ZNF326, TARS2, MAP9, YPEL5, SKA2, ZNF850, PRDX6, ZNF711, H6PD, RRAGA, ACAA1, YWHAZ, MTDH, SREBF2, CHMP5, GPT2, ZNF786, STIM2, SMPD4, ATAD5, MYORG, CPE, STOM, GPM6A, C1orf122, MCRIP2, PCYOX1L, CEP290, NFYB, SEC16A, CHM, CEBPB, RARA, MDN1, MLYCD, CFAP263, YRDC, TIMM13, ORC3, PTBP1, GRSF1, CCNDBP1, MAPK6, UACA, COMMD9, MRPL30, MFN2, NOP58, ZBTB7A, SH3PXD2A, ANAPC1, ZNF512B, TENT4B, MSTO1, DDB2, GNB2, ZGRF1, TASOR2, CIRSR, CLSPN, SULT1A1, PCIF1, BCAT1, PMAIP1, MAPK1, CENPV, DPF2, SLC25A4, DDX3X, MLX, UTP25, SAT1, RADIL, PRMT2IP, CAPZA1, MEPCE, ALAS1, HNRNPAB, FAM222A, HS6ST2, SEC31A, CARNMT1, CDKN1B, TMEM98, SEC24C, USP14, B4GALNT3, MIGA2, DBT, CLPB, SAC3D1, GSK3A, TBX2, SARS1, ZNF451, PSMD11, UBE4B, KIAA1143, PLEKHH2, SNX13, CMTR1, CETN3, MARF1, STAG2, SUMO3, STC1, RAI14, FAM91A1, TRAFD1, PPIF, RDM1, KPNA1, PHLPP2, CASP8AP2, MRPL12, PCYOX1, EPOP, ALDH18A1, NDC1, OGT, WASHC2A, RPS15, SKA3, SNAPC4, DESI1, ASH2L, GRPEL1, SLC38A12, DNAJB11, UBR4, PDE12, CCT3, ANP32A, SSU72, UBE2J2, ELP1, KIF1C, ACO1, EVI5L, ICA1, ECPAS, H2AZ1, HMGN5, CAD, CCDC8, FJX1, CD63, GMFB, PANK3, GAL, CBY1, PRPF38A, DNAJC9, SRSF3, RPN1, SLC1A4, BMS1, PIGV, BRPF3, POU3F3, IFRD1, TIAM1, RRM2, CHRAC1, LRP10, NKX1-2, EYA3, COTL1, NFX1, COLGALT1, WDFY1, MYEF2, TUB, EI24, PDIA4, CSRP2, ADNP2, AVL9, BRD3OS, CLU, CAMSAP1, NOP9, CDCA7L, RELA, USP46, WDR1, PREB, LMNB2, EMC10, BANF1, SSR2, HMGB2, CASZ1, ANLN, SEPTIN11, HPF1, SLC30A9, PLEKHG2, PRDM2, HRAS, EIF4B, TMED9, LMO4, URB2, RBCK1, NXF1, MTFP1, FARP2, IPO9, TNIP2, ZMIZ1, SLC25A13, MZT1, POLR2B, SLC25A44, ARHGAP22, CTNNBIP1, ABCF2, LRP5, MTHFD2, MSL1, PTDSS1, NIPSNAP1, DDX56, NAP1L3, DGKD, PGP, NSMF, PBXIP1, AKT3, MAP1A, CANX, KRTCAP2, PMPCA, POLR1G, TUBGCP5, EIF4G2, TSN, RCC2, SMYD5, ZNF853, GTF2H5, RAB3GAP2, PRR13, PPM1G, ADRM1, UBE2T, MDH1, ID3, CREB5, PIANP, KCNAB2, NDST1, BZW1, USB1, JPT1, OGFRL1, RPL36AL, PLIN2, FXN, TESK1, CTF1, TOE1, MCMBP, SACK1G, MARK2, ZDHHC18, GPATCH4, GTF3C2, RITA1, FOXM1, RBM19, SPPL2B, DEPTOR, CA2, SDHAF4, FKTN, PPM1M, AHNAK2, QRSL1, ARL16, UNC5A, DNAJC3, SLC4A2, DLST, PSMF1, IGF2BP1, XPO1, EID1, EP300, ARFIP2, SDC1, GNA12, ADAMTS1, MRPL34, PSMD12, PAPOLA, U2AF2, SKI, ATP13A2, WDR62, SLC35F5, AGO4, TAF5L, PDCD5, DUS3L, SCARB1, URB1, TIMM22, RDX, GAA, STARD7, ABCC4, PLA2G6, PSMD1, HMGXB3, UBE3C, VDAC1, ACSL1, SIK1, ACTR6, CTDSPL2, HMGA1, WDR17, HDAC1, CTBP2, CCT2, PPT1, PRPF38B, NELFCD, SF3B3, R3HDM2, PRELID1, DDX19A, CC2D1B, FABP5, FGFBP3, CCND1, QSER1, GEMIN5, STT3A, VPS39, EIF3E, COX7C, LARP7, GOPC, IBTK, PHF6, KAT5, TSNARE1, WDR4, KPNA6, ARHGEF6, ZBED3, CASP7, FAHD2B, RBM17, L2HGDH, NCKAP5L, FKBP4, NEIL1, ZC3HAV1, COX5B, IFFO1, RAD23A, CCNT2, RASGEF1A, MRFAP1, GORASP1, AIRIM, RICTOR, DPYSL5, BTF3L4, CCDC6, DUSP14, BAG2, ARMC7, MED1, MEIS3, SEPHS2, CYB561D2, SLC25A5, HNRNPA0, RPS23, PSD3, PLCD3, BSN, GADD45A, MAPK1IP1L, RAB29, PCMTD1, APOLD1, VDAC2, JAG2, TRIM3, BYSL, BAIAP2, NARS1, RIOX1, ATRAID, CHURC1, C1QBP, DNAJA2, RPN2, EIF3K, KLHL18, PPP4R1, WDR27, HMG20A, TMSB4X, PTRH2, BIRC6, KIAA2013, LIN9, MAML1, MACROH2A1, NFATC3, HSP90B1, RRP12, MRPS15, LUZP1, FUT1, PPCDC, NDRG1, ASS1, HSPBP1, GAR1, NOTCH1, CHPF2, CEP120, AP1G1, RPS28, VPS33A, TWNK, CTRL, ZDHHC14, YWHAQ, AGO1, PHYKPL, NAPRT, SPATA2L, OTUD4, PRDX2, DIMT1, FAM234A, RBM14, TTLL12, STIP1, PLEKHA5, EIF2S2, POLR2C, SLC6A9, PPAT, MBNL2, PPP1CB, TGIF2, LMX1B, NHP2, PLRG1, TTC27, NOLC1, GLRX5, AIF1L, INTS5, POP1, API5, TMX4, RABEPK, NUDT5, ZNF24, B4GALNT4, LUC7L2, ACTR1A, NDUFA9, NSL1, MYL5, TPT1, KCTD20, SHISA2, ELAVL1, SQLE, URM1, PPP6C, TMEM184B, OGA, OPA3, DCAF16, HMGCS1, ALG10B, TMEM147, AEN, SCARF2, E2F4, LY6E, RPA3, CISD3, EFTUD2, C2orf68, CPXM1, TMEM33, EXOSC2, CBX6, RBMX, PRMT5, EPHX2, APC, CEP295, TOMM40, KIF20A, FBXO9, RANBP1, RPL9, TMED3, ARHGDIA, FAM53B, MIB1, PABPC4L, ACADS, NOMO1, HOXC4, NCBP3, CFL1, USP22, HSPA5, TIMM17A, ARHGAP17, DHX15, SPCS3, NDUFS1, UBXN6, MRPS7, SMU1, PSMB5, ZNF480, LRRC42, BRD4, HSPA8, P3H1, TRA2A, FAM120A, PRDX1, SPEN, SESN2, PURB, CHTF18, DLG5, P4HB, TTC17, METTL13, COA3, SFXN4, BCR, ASB6, IMPACT, BEX1, PNPLA3, FEN1, SFSWAP, SIX2, LETM1, RPL39, PODXL2, FASTKD5, CDC123, G3BP1, PSMA7, PRSS16, C8orf33, BUB3, RPA1, PPP6R2, SRPRB, UBR1, ANKRD52, PALM2AKAP2, LBR, PITX1, EFNA4, CLK3, TIGD5, LTBP4, PSMB4, DOC2A, KANK1, PCSK4, FNBP1, CCAR1, IFI27L1, SMARCE1, ARPP19, GATD1, G0S2, DMAP1, YME1L1, ALYREF, MOV10, SNU13, TRIM45, SRP68, AMER1, C8orf82, BLTP1, KDM1A, KDM3B, ARMC6, TBL1X, SLC39A10, TFRC, ACTB, ACACA, STC2, MLST8, CMTM3, MAGEF1, MIDN, RMC1, ZNF3, COQ8A, ANKRD11, MTRR, ZIC2, TUBB4B, PGRMC1, BCKDHA, PPFIBP1, TPP2, ATF4, CBX5, TRIM66, EFHC1, VAT1, NUTF2, GNAO1, CCDC86, MSH6, C1QTNF6, TNFAIP8, NICOL1, PMM2, TCP1, FANCI, LRRC59, ARC, SQSTM1, EFHD2, PNPLA8, SDF2L1, NUDT12, NF2, SRSF4, IL17RC, MXRA8, SLC35A4, FGFR1OP2, USP36, NR2F6, PYCR3, KYAT3, UBE2Z, UTP14A, KCNK5, CCT5, MCAT, SLC75A1, AATF, ARSG, VIM, ERF, NAF1, TMT1A, TATDN2, ARL6IP6, SLC38A1, FDFT1, CMPK1, NOMO2, ALG1, NSD1, AP2M1, CXCR4, SRCAP, CEP57L1, GPRC5B, GYPC, PER1, KIF23, FBLL1, SHB, GGA2, PRAG1, DHRS3, MROH6, TOP2A, PDPR, HNRNPK, TRMT10C, ADISSP, ARPC1A, DEPDC4, NOCT, AP3D1, YPEL3, MAX, TTLL4, KDM2A, FBXW5, MRE11, NUCLEOLIN, TRIM14, MLLT1, VEGFA, POLR3K, EMC8, ATP1B3, CEP104, DSP, MRPS12, SLC5A6, PDCD4, TMEM94, HEXIM1, ALDH1L2, GJD3, SRSF1, ATXN2L, ADAMTS20, ZNF587B, SMC3, POLR3B, KIF2C, SLC19A1, MBTPS2, SLC9A1, SALL2, RPS6KA2, MYDGF, SLC3A2, SSRP1, ATAD3B, DPM2, CGGBP1, UBN1, CD320, ZDHHC24, IMP3, ESRP2, ZBTB25, RFK, KIF1A, STAT2, CHPF, MED17, TMEM39B, AGGF1, LYRM9, GATA4, CTXN1, DDX60, AHDC1, LAMA3, PRCC, GNPDA1, OSBPL5, B3GALT6, PRIM1, YTHDF2, MYPOP, ALG8, SAFB, SFPQ, COX20, DHCR7, NOP16, MTR, POU4F1, NDUFB10, AGA, NFKB2, PSMB7, ICE1, LARP4B, CCNE1, CHD4, TRAPPC6A, NUDT3, SLC43A2, USP7, WDR76, CENPH, MPV17L2, SETD1B, SLC61A1, CLTA, NKTR, RPL21, PLOD1, STAU1, RRBP1, ST3GAL4, PAF1, ZNF302, FOXO3B, IP6K1, UBALD1, NRXN2, PLXNB2, NCOA5, SAMD14, CTCF, ANAPC7, ELAC2, PSAT1, SLC31A1, ZNF367, NHERF2, MSRB2, MRPL19, CELSR1, SEC23IP, ARF1, POP7, PDIA6, CLUH, ECHS1, YBX1, CIT, RACK1, LSS, TMEM128, SETX, GTPBP3, SNRPF, RHOB, BRCA2, NACC2, ZNF593, RMI2, LMTK2, ECEL1, SAR1A, PAK1IP1, AMMECR1, UBA52, POLR3E, ACD, MAN2C1, SLC38A2, RNF4, SOX4, CDPF1, LIN28B, ESYT1, HMGCL, CYTH3, PAIP2B, PITRM1, CLP1, ZNF33B, PPIG, NIPSNAP2, SCD, RRP36, APEX1, ZNF689, PES1, SEC13, ARRDC4, MTARC1, CPSF7, TEX2, POLR2L, HEXD, DHX37, SERBP1, CXorf38, TRAF2, TMBIM6, SLC2A3, DENND6A, SMIM20, AMBRA1, SUPT16H, C19orf53, AGRN, RRS1, SLC25A33, PANK2, BICD2, NAGLU, IGFBPL1, ZDHHC17, DCLRE1A, TMA7, ACTN4, PYROXD1, MID1IP1, CHMP2A, TMED2, TOR1AIP2, PSMC5, AGPAT2, HOXB9, AGO2, ENTPD7, MAD2L2, SNRNP40, PGAM1, GPATCH3, SREBF1, SYPL2, BAX, MTPAP, CAMK2D, MARS2, DDX21, OGFR, EMILIN2, CACUL1, MPZL1, XPO6, NOTCH3, TMEM177, HNRNPH1, RBM38, CDK5RAP3, NDUFB8, CDK13, KLHL12, ENTR1, RBM12, TRAF4, MBTD1, FANCD2, ASB13, NOP14, BEND4, COG6, U2AF1, FLII, NOP2, BRCA1, TRMU, NXPE3, LPCAT2, INSIG1, MLF2, JDP2, ECI1, MON1A, DDX39A, CDC20, DFFB, MIDEAS, STAT5B, DHFR, CALM3, NOXA1, GNL3, BTBD1, PHGDH, AKIRIN2, CDK2AP1, NBR1, TMED8, ZHX2, IFT140, CENPX, CCDC25, ZNF771, MICU2, GABPB2, FBXW9, SNCG, ZBTB2, IMPDH1, ANKLE2, WDR82, HNRNPU, PAQR8, INHBE, RHOBTB2, TEAD4, PRKAG1, SAP130, ATG16L2, DAPK3, ZNF397, ARGLU1, GLI4, PSAP, SUN1, SUB1, RELT, TBC1D9, ERVMER34-1, EIF4E2, MSMO1, PAGR1, TRIM37, LRP1, ABTB1, SEC11A, MARCKSL1, SLFN5, C1RL, MIEF1, CENPE, SRPK1, DTL, ZFPM1, WRAP53, CTDSP1, CPNE3, COL6A2, RTF2, AGTPBP1, UFL1, ENO1, KIAA1671, FOXF2, PRIMPOL, SH3GL1, PSMC3, KLHL24, REPIN1, FTSJ3, NRARP, JUNB, SLC12A9, WNK2, IQGAP3, CSK, PRR5, RSL1D1, RUSC1, CFAP97, SSB, DENND6B, PLK4, MPRIP, FBXL16, RAD21, DDN, AK4, GTF3C4, SLC35F2, KDM4A, ELOVL1, SCAF1, KDELR1, TP53I13, LONP1, H2AX, FANCE, NFYA, ZNHIT2, METTL16, TXLNG, HOXC13, COQ5, ERMARD, STUM, FAM117B, FEZ1, GRWD1, EIF4G1, FEM1B, SSR3, DEK, HSPD1, ZBTB7B, TUBA1C, SLC35E2B, SAMD4B, SLC16A1, SCPEP1, CXXC5, RPL22, SLC7A11, YWHAB, GEMIN4, HES1, LSM8, PIGQ, RPS6, CABLES1, BNIP2, RNF141, PRSS12, YTHDF3, GATAD2A, EEPD1, TMED5, NEDD1, CAPRIN1, TJP2, SCML1, UTP15, SLC35C1, SMC6, KIF3B, MRPL27, COA7, FZD8, PHF23, TP53BP2, UBE2L3, RUVBL1, AFAP1, CD276, DCAF7, UBQLN1, DUS1L, QTRT2, UBIAD1, YIPF4, TMEM106C, MTMR4, TRIM25, PLXDC1, FBXO7, DNAJC5, CUL1, HNRNPM, SNAP47, GARS1, CDR2, CRELD2, DOHH, TSLIG3A, PDXP, TRIB3, NCOA7, CALR, DDHD2, GAS6, SETD1A, CDC42EP2, FANCG, PDE4A, FEM1A, LARP4, ABHD4, YLPM1, RNF114, PNO1, SHMT2, RARS1, ITPK1, SEC61B, GATA2, NCOA6, THAP4, SRRM2, MFSD12, FKBP1A, CDC37, RNF13, PTMA, COPS3, FBXL19, DMRTA2, MAPK11, CEP44, TCF3, SLC45A4, SKP2, ZSWIM9, BCAR1, PALLD, RAE1, IFITM1, IGF2BP3, CCT6A, RNMT, POLR2E, SEC61A1, TMEM127, LSM10, RGS19, AHSA1, MSX2, MTX2, AKAP9, FKBP8, TARDBP, MMACHC, CFL2, ABI2, KIDINS220, MTNAP1, FBF1, TROAP, CHD2, GTF3C1, AJM1, RECQL5, PGAM5, SLC1A5, FAT1, PWP1, DAG1, PI4K2A, FUZ, COMMD6, SEPSECS, ZYX, HNRNPA2B1, MRI1, WIZ, DDOST, MRS2, TGFBRAP1, SERPINF1, SPR, PLD3, NUF2, ACTR1B, ZNF142, TNFSF9, NIBAN2, HNRNPA3, FAM89B, ITPA, TNFRSF10D, TXNRD1, DNAJA1, MKI67, TBCK, THRAP3, IPPK, CBR4, CDK18, C1orf174, FBXO5, AP5B1, BTBD6, RCL1, TSPYL4, RUBCN, CAND1, POLD1, ARHGAP29, RANBP2, RRP1, GRB10, FBXW8, TPST2, WDR77, ATAD3A, GANAB, TUBB6, JUN, EIF4EBP1, CRY1, ANKRD17, ZNF622, GABRD, ILRUN, ZBTB24, UBE2O, LIG1, CTSA, BRPF1, ZDHHC6, DCAF6, TBC1D30, LPCAT1, ZNF280D, ABHD6, RAB3GAP1, RPS6KA1, DUSP7, ELMOD2, MRPL37, RUNDC1, CHKA, CCNF, CLINT1, DCTPP1, WEE1, UTP18, MGAT1, PDF, GAPVD1, EPHA2, PRPF8, MYH9, SOX12, LMBRD2, METRNL, USP24, UFD1, DYRK2, PRPF6, XRCC2, CACHD1, NAPA, MPHOSPH9, EBF4, ADAR, KCNT2, DDB1, P2RY2, VHL, CARS1, PLPPR2, ARF3, SCAMP1, UHRF1, KNTC1, ARF4, FAM171A1, PI4K2B, LRFN1, NOMO3, FHOD1, SH3PXD2B, OLIG2, CANT1, SEMA6B, FOXP4, FUS, PLD6, RHPN2, SLC35F6, RAN, PRDX4, MPHOSPH10, ITGA2B, IRGQ, SLC29A1, DPYSL2, KLHL21, BCORL1, KCTD12, C19orf47, AMOTL2, PGD, MED24, ARPIN, NDC80, BSG, ATP6V0E2, ACADVL, CDC25B, ZFYVE27, CDK12, OGFOD1, RCC1, DNTTIP2, PNMA2, POLR2A, NT5M, HIVEP2, GINS1, APOBEC3C, MIIP, TRO, PTP4A3, EIF5A, NUP93, SPG11, ATIC, RPS27, MYO15B, WFS1, TSFM, MAP7D1, RPL34, CLN6, AGFG1, ILF2, RNF145, RHBDF2, NASP, CENPB, GNB1, CHD8, RANGAP1, PWP2, NIPA2, BNIP3L, SF3A1, ZNF512, TMEM50A, NAA15, CMTM7, SYNGR2, HMX1, EIF2B2, ABCA2, PALM, RBMXL1, DPH7, PSEN2, CDC45, COQ8B, MCAM, PITPNA, CLIC4, KAZN, CALCB, DHX9, RNF40, YY1, PTPRF, MFSD2A, ATF3, FAM76B, ATP8A1, UGCG, RPS2, TOMM22, DNAJC14, BCL2L13, TPRN, ATP5PD, CCDC82, TRIM7, MRPL52, LCA5, AMPD2, CHEK1, MAD2L1, SNX10, PRPF4, SGTA, LSM5, KRCC1, RALGDS, TMEM106B, TGDS, SYF2, SCML2, DNAJB14, WRN, COG4, CD59, BBS10, GTF3C6, SLC27A4, PRP4K, RTKN, RIPK1, GDE1, AK2, PEBP1, CDC42, ANKRD46, ABCE1, COPS2, POLDIP3, FRMD6, ZCCHC14, JUND, ACIN1, NIP7, TMEM268, CHAC1, PTAR1, ZMPSTE24, DDIT3, SLC35A1, STK39, TBC1D4, ZNF839, SCOC, CAMSAP3, ILF3, STXBP5L, BOD1L1, ZNF286A, PSMD6, IFITM3, NUP153, BMF, STOML2, UBC, FLNC, TRA2B, HMMR, THSD4, RAVER1, SIRT5, PDZRN3, DCXR, HSPA4L, CSTB, LRPAP1, WDR36, ZPR1, LYAR, SEC24D, HAPLN2, LYPLA2, ARPC1B, ALKBH5, CLPTM1, NACC1, ANK2, N4BP2L2, HSP90AB1, KANK3, MKNK2, TLCD3A, STRN3, NCBP1, MARS1, LIMD1, CASP3, RPS26, FCGRT, DDI2, NSF, TUBG1, MAF, MYBBP1A, DNAJC2, SMG7, IFI30, DLL1, TARS1, ST3GAL3, EIF1, VCP, NHSL3, OSBPL8, KATNBL1, CIZ1, OARD1, COL23A1, DPH2, MRC2, CDCA7, NEMP2, ZC3HC1, C17orf75, YTHDF1, SF1, COX7A2, RNF213, ZNF281, COQ9, RADX, ZC3H18, HAT1, PDIA3, DNAJB1, YPEL1, RPS7, LRATD2, PSMG4, TRUB2, COPS6, HSPA13, PDK1, TATDN1, LLPH, RPF1, STK17A, GALNT12, NOP56, DERL1, SMG9, TRAM2, CDV3, CHERP, KRABD3, BTBD2, YWHAG, TMEM129, AKT1S1, ANK3, MAP1S, CCNB1IP1, EIF2B1, MACF1, TRIM62, EXOSC3, ICMT, GTPBP2, VLDLR, UBXN7, SLC30A1, NHLRC3, H1-0, IKZF3, SRPRA, RAD54L2, PELP1, LLGL1, SFI1, GAN, ZHX1, DHCR24, DDX20, STX16, FOSB, PPP2R5C, ZNF398, THAP6, CALM1, KLF10, BAHD1, PROCA1, PHKG2, AIMP2, CREBBP, PLXND1, ADI1, RCE1, NIBAN1, AKAP8, SACS, SMARCA1, KIAA0319L, PTK2B, SFRP1, NHSL1, POLE3, SUPV3L1, ACBD4, MLXIP, FGFR4, CD9, ADGRB1, PIBF1, CHST3, PAK2, CHMP1A, GJA1, RPP25, SLCO4A1, METTL1, AKAP1, YARS1, TYK2, HIC1, TATDN3, SERINC1, SAP30, SAFB2, TMEM109, DNAAF2, RAD51AP1, WDHD1, DRG1, TMEM161B, TADA2A, RPL32, PACS1, PPRC1, ZNF76, SLCO2A1, GAPDH, HACD3, CCNJ, PIK3R4, ATP8B2, LLGL2, SET, ADSL, NANS, RHOA, SBDS, KCTD10, MFSD6, TMEM47, MTHFD1, MTA2, GOLGA3, CTSD, NUP50, NLE1, LMOD1, GRPEL2, PFN1, CDK1, TIGAR, USP44, C9orf78, THADA, ARHGAP39, DPP9, PRXL2C, MOSPD2, EIF4A2, EHD4, GTPBP4, NOP53, COA5, TOB2, SNX24, RAD23B, ISL2, IMPDH2, NBPF1, CSF1, TXNDC11, STAG1, FASN, HAUS4, SUPT3H, PLAGL2, XRCC6, HM13, MAPRE1, SNRPD3, ATAD1

Column: ppat.1013157.s007.csv--KO_LGMN
Genes (185): ATF3, RPL30, URB1, UGGT1, DUSP7, SAMHD1, SPEN, SLC7A5, PRKDC, PARP1, DHX37, CALR, CLTC, RPL22, RPS27, EIF3E, GSPT1, IFRD1, CHMP5, GEMIN5, RPS29, ATP2A2, XPO5, SLC5A6, ATG9A, PFAS, NOMO2, NHERF1, FKBP1A, SLC27A4, HSPA5, KBTBD6, CETN3, ANAPC1, PABPC1L, RSL24D1, PRDX1, NDST1, GATAD2A, SDF2L1, NSUN2, HMGB2, WDR77, RPL26, MYBBP1A, USB1, TMEM201, EIF4G1, LTB4R, PFDN5, RPS27L, CDC20, SSR3, SLIT2, GOLGA8A, NOL6, HEATR1, LSM8, PSMD1, DHCR7, ABCF2, CAD, PSME3, DMAC1, TATDN2, RPL23, HTT, SRM, SEC61A1, PRPF8, RPL32, CCDC86, MYO1D, SEC24D, RPS24, RPS17, PSMB2, LETM1, PPARGC1B, IRS4, CTPS1, PTDSS1, KIF1C, CANX, RPL34, RRP1B, RPL39, POLR1A, NIPSNAP3A, HSPH1, HSP90AB1, YWHAG, GCN1, DPYSL5, NAA38, KCTD12, PDIA4, COMMD6, RPS7, GAL, RRS1, TBCD, ABCC1, PANK2, POP1, COX7C, RPL21, NDUFAF6, TPT1, DHCR24, RRP12, RPL9, IPO4, GNL3L, HAUS1, SRPRA, PSMC6, PSMD2, SF3B6, HDGF, RPL31, COX6C, HSP90B1, PGAM1, RPS3A, LGMN, CALCOCO1, NT5DC2, PDCD11, LARS2, CLUH, TCP1, MDN1, NUP188, NOTCH2, UTP20, AMMECR1, SCD, DDB1, ZNF302, TSPYL1, AP2B1, HES4, TLN1, PDIA6, UQCRB, RPS15A, WFS1, FHOD1, POLR2A, ACACA, DOC2A, CA2, LRRC59, ALDH1B1, RPA3, URB2, RRM2, GJA1, MYH10, TFRC, CDK2AP1, DYNC1H1, NAA15, RPS14, SMIM30, PRMT2IP, NDUFA5, TGFBRAP1, RPL22L1, MLEC, FASN, RAD51AP1, INSIG1, HK2, TRIM52, ACTB, AMOT, PPRC1, RPL7, GTF3C1, VCP, MAPKAPK3, ZC3HAV1, LRBA
